Paper: PMC4624711
Gene lists read by software from the paper's tables and supplementary files (Rummagene). Names were converted to human gene symbols, whatever the organism studied; row order is not kept.

Column: pone.0141138.s009.xlsx-Table_S1-Unnamed_1
Caption: 140 showed upregulated and 175 downregulated expression in the DSP-TP group (Fig 2 and **S1 Table**)  Differentially expressed genes between the Chinese pig group and the introduced pig group.(XLSX)  Click here for additional data file
Genes (186): ABHD16A ABHD2 ABHD4 ACLY ACSS1 ACTC1 ACY1 ADAMTS8 ADD1 ADORA1 AMD1 AMPD3 ANKRD1 ANKRD2 AP1S2 AQP4 ARG2 ARID5B ARL3 ARRDC2 ART1 ASB5 ATF3 ATP1A4 ATP5MK BAALC BLOC1S6 BTG2 C19orf12 C4orf46 CARNS1 CAV2 CBR1 CCDC80 CCN2 CD63 CD83 CDH2 CEBPB CEBPD CEP44 CHRNA10 CHURC1-FNTB CILP COA5 COL15A1 COL1A1 COL1A2 COL3A1 COL4A2 COL6A1 COL6A2 CRYAB CSRP3 CXCL10 DAB2IP DDX3X DEPTOR DIAPH1 DYNC1LI1 EHD2 ELOVL6 EPAS1 FABP3 FASN FBXO32 FOS FRZB FTL FXYD2 G0S2 GADL1 GALNT15 GNG8 GPKOW HABP2 HBB HDAC9 HK2 HMOX2 HOXD1 HR HSP90AA1 HSPB1 HSPB3 HSPB7 HSPB8 HSPH1 ICMT ID1 IRX3 KLF4 KLHDC8B KY LAMTOR5 LDLR LOXL4 LUM LYSMD2 MAX MED4 MGP MMP2 MOCS1 MON1A MPZ MRC2 MTUS1 MYL12B MYO18A MYOZ2 NFKBIB NHERF1 NHERF2 NIPSNAP3B NPC2 NR1D1 NR4A1 NR4A2 NRAP NREP OGN PCOLCE PDGFB PEX19 PFKFB1 PFN2 PLIN2 POLH PPP1R14C PRKAG2 PRSS23 PSME4 RABL3 RBP5 REC114 RPS25 RYR3 S100A1 S100A16 SAMHD1 SCD SCN2A SCN4B SERP1 SERPINE1 SH3BP5 SIK1 SIX2 SLC15A4 SLC16A3 SLC16A5 SLC22A16 SLC2A13 SMPDL3A SMYD1 SNTB1 SORBS1 SPARC STAC STMN1 SUGCT TGFB2 THRSP THY1 TMEM140 TNFRSF12A TPM4 TRAFD1 TRAK1 TRAPPC2L TRAPPC9 TRIM63 TTC9 UBALD1 UBB UBL5 UCHL1 UTP11 VPS72 WIPF3 YPEL3 YPEL5 ZDHHC9 ZFAND2A ZFX

Column: pone.0141138.s010.xlsx-Table_S2-Unnamed_1
Caption: Based on functional annotation, 85 DEGs (**S2 Table**)  The list of the 85 differentially expressed genes (DEGs) related to growth traits.(XLSX)  Click here for additional data file
Genes (85): ABHD2 ACTC1 ADAMTS8 ADD1 ADORA1 AMD1 ANKRD1 ANKRD2 AP1S2 ARG2 ARID5B ATF3 BLOC1S6 BTG2 CAV2 CCDC80 CCN2 CDH2 CEBPB CILP COL15A1 COL1A1 COL1A2 COL3A1 COL4A2 COL6A1 COL6A2 CRYAB CSRP3 CXCL10 DIAPH1 EHD2 EPAS1 FOS FRZB FTL GNG8 HABP2 HDAC9 HK2 HOXD1 HR HSP90AA1 HSPB1 ICMT ID1 KLF4 LOXL4 LUM MAX MGP MMP2 MPZ MRC2 MYL12B MYOZ2 NHERF1 NPC2 NR4A1 NR4A2 NRAP OGN PCOLCE PDGFB PFKFB1 PFN2 PRKAG2 PRSS23 RYR3 SERP1 SH3BP5 SIX2 SMPDL3A SMYD1 SNTB1 SORBS1 SPARC STMN1 TGFB2 TNFRSF12A TPM4 TRIM63 UBB UTP11 WIPF3

Column: pone.0141138.s017.xlsx-Table_S9-Unnamed_1
Caption: the 20 upregulated and the 10 downregulated miRNAs had 1,893 (1,608 having gene names) (**S9 Table**)  Predicted target genes of the upregulated miRNAs.(XLSX)  Click here for additional data file
Genes (1597): A1BG A4GNT AAMP ABCA1 ABCA7 ABCC1 ABCC4 ABHD1 ABL2 ABTB2 ACACB ACAD10 ACAD9 ACAN ACER2 ACIN1 ACKR5 ACO2 ACOT12 ACOT8 ACP2 ACSBG1 ACSL3 ACSM2A ACTA1 ACTMAP ACTR1B ACVR1B ACY1 ADAMTS12 ADAMTS7 ADAMTS8 ADAMTSL3 ADARB2 ADCK5 ADCY10 ADCY4 ADD1 ADGRA2 ADGRE2 ADGRG5 ADORA1 ADPRHL1 ADPRM ADRA2B AFAP1 AFF2 AGGF1 AGO4 AGPS AGXT AHCTF1 AKAP9 AKT3 ALAS2 ALDH16A1 ALDH1A3 ALDH1L1 ALDH2 ALDH4A1 ALPK1 ALS2CL AMBRA1 AMOT AMOTL2 AMT ANGPTL2 ANGPTL7 ANK1 ANKIB1 ANKRD40 ANKRD50 ANKS3 ANKZF1 ANO1 ANTXR1 ANTXR2 ANXA11 AOC2 AOC3 AP1S1 AP2A1 AP2A2 AP5B1 APBA1 APC APEX2 APLP2 APOB APOBR APOF APOL6 AQP2 AQP5 AR ARAF ARAP1 ARB2A ARFGAP2 ARFGAP3 ARFGEF2 ARHGAP21 ARHGAP30 ARHGAP32 ARHGAP36 ARHGAP45 ARHGEF18 ARHGEF2 ARHGEF28 ARHGEF39 ARID3A ARID3C ARK2N ARMC5 ARMC6 ARMC7 ARMC9 ARRDC2 ARSG ART1 ASH1L ASH2L ASXL2 ATAT1 ATG2A ATG2B ATOSB ATP10A ATP10B ATP13A2 ATP1A3 ATP1B1 ATP2B2 ATP4A ATP6AP2 ATP6V1C1 ATP8A1 ATP8B1 ATXN2 AVIL B3GALNT2 B4GALT7 BACH2 BAD BAHCC1 BAK1 BAZ1A BAZ2A BBOF1 BCAM BCKDHB BCL6 BCL9 BCL9L BCR BDH1 BDP1 BEST2 BICDL1 BICRA BLCAP BNC2 BOC BOD1L1 BPNT2 BRCA2 BRD3 BRF2 BRMS1L BSN BST1 C10orf88 C17orf75 C19orf25 C1orf115 C1orf198 C2orf81 C6orf132 C8orf58 CA14 CA9 CABIN1 CACHD1 CACNA1I CACNA2D2 CALHM2 CAMK1D CANT1 CAPN11 CAPN5 CAPZB CARD19 CARHSP1 CARMIL2 CARMIL3 CASTOR1 CBLB CBR3 CBX4 CC2D1B CC2D2A CCDC137 CCDC150 CCDC17 CCDC34 CCDC51 CCDC8 CCDC88C CCDC90B CCDC93 CCL5 CCN1 CCNF CCNK CD101 CD14 CD1D CD2BP2 CD300LG CD34 CD40 CD53 CD69 CD72 CD8A CD93 CDC20 CDC25B CDC42BPA CDC42BPG CDC42EP1 CDC45 CDC6 CDCA2 CDCP1 CDH11 CDHR1 CDKN1A CDPF1 CEBPZ CEL CELSR3 CEMIP2 CENPO CEP152 CEP170B CEP192 CEP43 CEP68 CEP85L CERS4 CFAP410 CFAP70 CFD CFP CFTR CGREF1 CHAF1A CHCHD5 CHD3 CHD5 CHGB CHIA CHPF2 CHRDL1 CHST3 CHST9 CHTF18 CHURC1 CIITA CILK1 CILP CIPC CKAP2L CLCN4 CLDN20 CLDND1 CLEC16A CLEC2B CLK3 CLSTN1 CLSTN3 CMYA5 CNGB1 CNOT12 CNOT6 CNP CNPPD1 CNTNAP1 CNTNAP2 COL16A1 COL19A1 COL23A1 COL27A1 COL4A1 COL4A2 COL4A3 COL4A4 COL4A6 COL5A1 COL6A3 COL6A5 COL7A1 COL8A2 COL9A2 COMMD4 COMMD5 COMMD7 COMT COPG1 COQ8A COQ8B CORO1A CPAMD8 CPE CPLANE1 CPN2 CR2 CREB1 CREB3L2 CRKL CRYZL1 CSGALNACT1 CSMD3 CSNK1A1 CSNK2B CSPP1 CSRP1 CST3 CTDNEP1 CTDSPL CTIF CTLA4 CTNNA1 CTNNA2 CTSF CTSG CUBN CUL4A CUL9 CUX2 CX3CR1 CXXC1 CYP27A1 DACT2 DAGLA DAGLB DAO DCAF17 DCAF7 DCAKD DCHS1 DCHS2 DCLK3 DCTN1 DCUN1D4 DDT DDX19A DDX19B DDX23 DDX3X DDX47 DDX50 DDX56 DEAF1 DEF6 DEF8 DEGS2 DENND1C DENND2A DENND2B DENND4B DENND5A DEPDC1B DEPDC5 DERA DERL1 DGKB DHCR7 DHPS DHX30 DHX37 DHX38 DIP2B DIP2C DISP2 DIXDC1 DLGAP1 DLL3 DLL4 DMAP1 DMGDH DMXL1 DNAH1 DNAH10 DNAJB12 DNAJC22 DNHD1 DNMT3A DNMT3B DNTTIP2 DOCK10 DOCK3 DOCK5 DOCK9 DPP8 DPY19L1 DRC11 DRC4 DRD2 DSC2 DSN1 DSP DST DSTYK DTWD1 DTX2 DTX4 DUOX2 DUS3L DUSP16 DUSP28 DZIP1L E2F3 EBAG9 EBP ECPAS EDA EDARADD EDN3 EEF2K EEIG1 EFEMP2 EFHC1 EFTUD2 EHBP1L1 EIF4A3 ELF3 ELF4 ELOA EMILIN2 EMILIN3 EML3 EML5 EML6 EN2 ENDOG ENGASE ENO2 ENTPD4 ENTPD6 EOGT EP300 EPC1 EPHA1 EPHA8 EPHB4 EPHX1 EPHX2 EPN3 EPS8 ERF ERMARD ESPL1 ESRRB ESYT1 ETFB ETV2 ETV6 EVC EVC2 EXO1 EXOC2 EXOC3L1 EXOC4 EXOSC4 EXOSC5 EXTL3 EZR F8A2 FA2H FAM117B FAM131B FAM171A1 FAM193B FAM20A FAM217B FAM234A FAM81A FANCA FASTKD5 FAT2 FAT3 FBLIM1 FBLN7 FBN2 FBN3 FBP1 FBXO10 FBXO38 FBXW4 FBXW9 FCHSD1 FDXACB1 FER1L5 FERMT1 FGD1 FGD6 FHDC1 FHIP2B FHOD3 FIBP FIP1L1 FLAD1 FLNB FLNC FMR1 FN3KRP FNBP1 FOCAD FOXI1 FOXN2 FOXP4 FOXRED2 FRAS1 FREM2 FRMD1 FRMD4A FRMPD4 FST FTCD FUBP1 FUOM FURIN FUS FXR2 FYRD1 FZD7 FZR1 GAB2 GAB3 GABBR1 GADD45G GAK GALNT1 GALNT17 GANAB GAS6 GASK1B GATD1 GCC1 GCN1 GDF10 GDF11 GFAP GFOD2 GFRA2 GGA3 GGCX GLA GLB1L GLI1 GLI2 GLI3 GLO1 GLUL GLYR1 GMIP GMNC GNAS GNB3 GNB5 GNPTAB GOLGB1 GON4L GPHN GPKOW GPM6B GPR179 GPR19 GPR75-ASB3 GPRIN2 GPSM3 GRAMD2A GRB7 GRID1 GRIK3 GRIK5 GRIN2B GRIN2D GRIN3B GRK7 GRM3 GSDMD GSS GSTCD GSTZ1 GTF2E2 GTF2I GTF3A GTF3C1 GTSE1 GUCY1A2 HACL2 HAP1 HAPLN1 HAPLN3 HAUS1 HAUS5 HAVCR2 HDAC4 HDC HECTD4 HEPACAM HERC3 HEY2 HEYL HIC2 HIF1AN HIP1R HIPK1 HIVEP1 HIVEP2 HJURP HK1 HK3 HLA-A HLA-DQA2 HLA-DRB1 HMCN1 HNRNPA1 HNRNPDL HOXA7 HOXB7 HP HPS4 HPS5 HPS6 HRH1 HSD17B4 HSD3B7 HSDL1 HSH2D HSPA1A HSPA1L HSPB2 HSPG2 HTRA3 HUWE1 HYI HYLS1 HYOU1 ICAM1 ICE1 ICMT IDH1 IFITM3 IFNA21 IFNLR1 IFT140 IFT54 IFT88 IGDCC4 IGF1R IGF2R IGFBP5 IKBIP IKBKE IL10RA IL17RD IL20RB IL2RB IL31RA IL4R IL6R IL7 IMMT IMPDH1 IMPG1 ING3 INHA INIP INO80 INPP5B INSIG1 INTS11 INTS6 IP6K1 IPO8 IQCC IRF3 IRF5 IRF7 IRX3 ISG15 IST1 ITFG2 ITGA5 ITGB4 ITGB7 ITIH1 ITIH3 ITPR3 JADE3 JAKMIP3 JCAD JUN KALRN KANK3 KAT5 KAT6A KAT8 KATNA1 KAZN KCNA3 KCNC3 KCNH3 KCNK5 KCTD2 KDELR2 KDM3B KDM5C KDM6B KHNYN KIAA0319 KIAA0930 KIAA1671 KICS2 KIF13B KIF1B KIF20A KIF2A KIF3B KIF7 KIFC2 KIRREL1 KIRREL2 KL KLF4 KLRF1 KNDC1 KPNA5 KPTN KRABD3 KRI1 KTI12 L1CAM L3MBTL2 LACC1 LAG3 LAMA4 LAMB3 LAMC2 LAMP3 LAMTOR2 LAS1L LCAT LCT LDAH LDLRAD4 LDLRAP1 LGALS12 LGR6 LILRA5 LILRA6 LIMD2 LIMK1 LIN37 LINGO4 LIX1L LMAN2L LMBR1L LMNB2 LOXL3 LPAR2 LRATD2 LRCH4 LRP12 LRP8 LRRC23 LRRC37A2 LRRCC1 LRRK1 LRTM3 LTA LY9 LYL1 LYSET LZTS3 MACF1 MAD2L1BP MAF1 MAGED4B MAL2 MAMDC4 MAML3 MAN1B1 MAN2A2 MAN2B2 MAN2C1 MANBA MAP1LC3A MAP1S MAP2 MAP3K10 MAP3K14 MAP3K4 MAP4 MAP4K2 MAP4K4 MAP7D1 MAP7D2 MAPK10 MAPK12 MAPK14 MAPK8IP1 MAPT MARCHF1 MARCHF2 MARVELD3 MAS1 MAST1 MAST2 MAST4 MAVS MBD6 MBP MCF2L MDC1 MDFI MDN1 MECP2 MED18 MED29 MEF2D MEGF8 MESD METAP1 METTL1 METTL22 MFGE8 MFSD2B MGA MGLL MIA2 MICAL2 MICAL3 MIEF1 MIEN1 MIER2 MINDY1 MKI67 MLST8 MMP14 MOCOS MOK MOS MOV10 MPHOSPH8 MPLKIP MPND MRC2 MRFAP1 MROH1 MROH6 MRPS2 MRPS34 MRS2 MST1R MTMR10 MTMR14 MTREX MTTP MVP MXD1 MXRA5 MYBPC2 MYH15 MYNN MYO10 MYO18A MYO1A MYO1C MYO1E MYPN MYT1L MZB1 NAB2 NACAD NACC1 NADSYN1 NAGPA NARF NAT1 NAT10 NAV1 NAV2 NBEAL1 NCAPD2 NCKAP1 NCKAP1L NCOA1 NCOA3 NCOR2 NCSTN NDEL1 NDN NDUFB5 NEB NELFA NELFE NEURL1B NEXN NF1 NFATC2IP NFATC4 NHERF1 NHERF4 NHS NICN1 NINL NLGN4X NMNAT1 NNAT NNT NOL4L NOP56 NOTCH2 NOTCH3 NOX1 NOX4 NOXO1 NPAT NPHS1 NPR1 NR0B2 NR1I2 NR2C2AP NRBF2 NRXN2 NT5C NTAQ1 NTMT1 NUBPL NUCB1 NUDT17 NUDT18 NUP153 NUP155 NUP210 NUP54 NUP98 NUTM1 NUTM2F NXPE3 OAZ2 OBSCN OCLN ODF2 OPN4 OR10A4 OR13J1 ORMDL3 OSBP2 OSBPL10 OSBPL5 OSMR OTUD1 OTUD7A OVGP1 P2RY11 P3H1 P4HTM PACC1 PACSIN1 PAIP2B PALM3 PAPLN PAPPA2 PAPSS2 PARP1 PARP6 PASK PAXBP1 PAXIP1 PBDC1 PCARE PCDH11X PCDH15 PCDH8 PCDHAC2 PCNX4 PCSK9 PDAP1 PDE2A PDE4A PDE4B PDE8A PDGFB PDGFRB PDPR PDZD2 PDZD4 PEAR1 PEF1 PER2 PEX16 PFKFB4 PGA5 PGAP3 PHF1 PHRF1 PIGA PIK3CD PIM2 PITPNM1 PITPNM2 PITPNM3 PKD1 PKDCC PKHD1 PKHD1L1 PKLR PKN2 PLA2G4A PLA2G6 PLCB1 PLCD1 PLCD4 PLCE1 PLCG2 PLCH2 PLEK PLEK2 PLEKHF1 PLEKHG2 PLEKHG4 PLEKHH1 PLEKHH3 PLEKHM2 PLEKHM3 PLIN4 PLPPR1 PLSCR3 PLXDC1 PLXNA2 PLXNA4 PNKP POC1A PODXL POFUT1 POLR1G POLR2B POLR2E POP4 POP5 POT1 PP2D1 PPARD PPARG PPCS PPFIA3 PPIL1 PPIP5K1 PPP1R12B PPP1R13B PPP1R15A PPP1R16B PPP1R21 PPP4R3A PPP6R2 PPP6R3 PRDM10 PRDM15 PRDM16 PRDM9 PREB PRF1 PRICKLE4 PRKAA2 PRKAB1 PRKCD PRMT2 PRMT5 PRNP PROB1 PRODH2 PRPF40B PRPF8 PRR14L PRR35 PRR5L PRRC2A PRRC2B PRSS33 PSMA3 PSMB4 PSMG1 PSPH PSTPIP1 PTBP2 PTCHD1 PTDSS1 PTGFRN PTGIS PTGS2 PTPA PTPDC1 PTPMT1 PTPN11 PTPN23 PTPN5 PTPN7 PTPRA PTPRB PVRIG PWWP2A PXYLP1 RAB11FIP5 RAB27A RAB32 RAB36 RAB39B RAB3GAP2 RAB5B RABGGTA RABL3 RAD17 RAD50 RAE1 RALB RALY RAP1GAP2 RAPGEF1 RAPGEFL1 RARA RASAL1 RASGEF1A RASGRP4 RB1 RBBP5 RBCK1 RBM19 RBM24 RBM3 RBM7 RCBTB2 RCC1 RCN3 RDH12 RECQL4 RELCH RELN REM1 RENBP REST REXO4 RFC4 RFFL RFTN1 RGMB RGS12 RGS3 RHBDL3 RHEX RHNO1 RHPN1 RHPN2 RIC1 RIMBP2 RING1 RIPK1 RIPOR3 RMC1 RMND1 RMND5B RNF115 RNF181 RNF213 RNF25 RNF41 RNF44 ROBO4 ROM1 ROS1 RP1L1 RPAP1 RPGR RPH3A RPL24 RPL7L1 RPN2 RPP25 RPRD1B RPS6KA2 RPS6KA4 RRM1 RRP8 RRP9 RSAD1 RTKN RTN4IP1 RUFY4 RUNDC1 RUSC2 RYR1 RYR2 S100A10 S100A12 S1PR5 SACS SALL1 SALL2 SARDH SARM1 SASH1 SASH3 SAXO4 SBK1 SCAF1 SCAMP2 SCAMP5 SCARB2 SCN10A SCN7A SCNN1G SCUBE1 SCYL1 SDC3 SDCBP2 SDS SEC14L3 SEC16B SEC31B SEC63 SELENOO SELL SEMA3A SEMA4D SEMA6C SENP1 SEPTIN4 SEPTIN6 SETDB1 SEZ6L2 SF3B6 SFMBT1 SGK1 SGMS2 SGSM2 SH3BP2 SH3BP5 SHE SHFL SHQ1 SIAE SIDT1 SIDT2 SIGLEC5 SIGMAR1 SIPA1 SIPA1L2 SIPA1L3 SIRT7 SIT1 SLC12A9 SLC13A4 SLC14A2 SLC19A3 SLC22A14 SLC22A17 SLC23A1 SLC25A39 SLC25A44 SLC26A6 SLC27A2 SLC29A1 SLC2A4 SLC2A6 SLC35A5 SLC35F6 SLC35H1 SLC37A2 SLC39A3 SLC3A1 SLC41A3 SLC46A3 SLC47A1 SLC47A2 SLC4A2 SLC4A3 SLC52A1 SLC60A2 SLC66A1 SLC67A2 SLC6A19 SLC6A4 SLC6A7 SLC7A8 SLC7A9 SLC8A3 SLCO2B1 SLFN11 SLIT3 SMAD5 SMARCC2 SMARCD1 SMC2 SMG6 SMIM29 SMO SMYD2 SNRNP35 SNTA1 SNX25 SNX29 SNX32 SOX15 SP4 SPART SPAST SPECC1L SPHK1 SPN SPOCK3 SPRYD3 SPSB2 SPTB SPTBN5 SPTY2D1 SQSTM1 SRC SRCAP SRGAP2 SRL SSH2 SSU72 ST6GALNAC1 ST6GALNAC4 ST6GALNAC6 STAB1 STAC2 STAMBP STARD5 STARD9 STAT2 STAT6 STK16 STOX2 STPG2 STRBP STRN4 STYXL1 SUFU SULT1C3 SUN1 SUPT4H1 SUPT7L SUSD1 SUSD2 SVEP1 SYNE1 SYNE3 SYNGR1 SYNJ1 SYNJ2 SYP SYT11 SYT2 SZT2 TAB3 TACO1 TAF4B TAOK1 TAOK2 TATDN2 TBC1D16 TBC1D17 TBC1D19 TBC1D2B TBC1D30 TBCD TBL2 TBPL1 TBX2 TCEAL1 TCF19 TCF23 TCTN3 TDG TDRD6 TECPR2 TENM1 TENM2 TENM3 TENM4 TEP1 TEX14 TFRC TG TGFB3 TGM7 THBS1 THBS2 THSD1 TIAM2 TIGD3 TIMELESS TJP2 TLDC2 TLE2 TLL1 TLL2 TLR2 TLR4 TMBIM1 TMC7 TMCC2 TMCO4 TMCO6 TMEM132B TMEM169 TMEM18 TMEM191B TMEM204 TMEM222 TMEM229B TMEM237 TMEM243 TMEM247 TMEM44 TMEM63A TMEM63B TMOD3 TMTC1 TNC TNFAIP1 TNFRSF1A TNFRSF8 TNFSF12 TNXB TOMM40L TOP1 TOR2A TRA2B TRAF3 TRAF7 TRANK1 TRAP1 TRAPPC9 TREML2 TRIM14 TRIM2 TRIM26 TRIM37 TRIM41 TRIM45 TRIM62 TRIOBP TRIP12 TRIP6 TRPC3 TRPC4AP TRUB2 TSC1 TSC2 TSC22D4 TSHZ1 TSHZ3 TSLIG3A TSN TSPAN11 TTBK2 TTYH2 TUBGCP2 TUBGCP5 TUFM TXLNB TYSND1 UBA3 UBALD2 UBASH3B UBE2G1 UBE2G2 UBE2Z UBE3B UBIAD1 UBXN2A UCK1 UGT1A10 UGT1A3 ULK1 UNC119B UNC13B UNC93A UNC93B1 UNKL UQCC1 URB2 UROC1 USH1C USHBP1 USP12 USP13 USP24 USP43 USP8 UTRN VASH1 VAT1 VCPIP1 VILL VMA22 VMAC VPS13D VPS16 VPS18 VPS39 VPS4A VRK3 VSIG10 VWA1 VWA7 VWA8 WDR24 WDR26 WDR43 WDR6 WDTC1 WIPI1 WIZ WNT4 XKR8 XKRX XPC XPNPEP2 XRN2 YEATS2 YIPF1 YLPM1 ZBTB21 ZBTB33 ZBTB38 ZBTB39 ZBTB4 ZBTB47 ZC3H13 ZC3H4 ZDBF2 ZDHHC14 ZDHHC23 ZDHHC6 ZDHHC8 ZDHHC9 ZFC3H1 ZFHX4 ZFP1 ZFR ZFTRAF1 ZFYVE9 ZKSCAN7 ZMIZ1 ZMIZ2 ZNF112 ZNF114 ZNF143 ZNF174 ZNF197 ZNF205 ZNF226 ZNF250 ZNF263 ZNF268 ZNF283 ZNF317 ZNF318 ZNF333 ZNF366 ZNF385C ZNF398 ZNF45 ZNF48 ZNF628 ZNF668 ZNF709 ZNF713 ZNF77 ZNF79 ZNF831 ZNF862 ZNFX1 ZNRD2 ZNRF3 ZRANB1 ZSCAN21 ZSCAN29 ZSWIM8

Column: pone.0141138.s018.xlsx-Table_S10-Unnamed_1
Caption: had 1,893 (1,608 having gene names) (S9 Table) and 1,700 (1,412 having gene names) (**S10 Table**)  Predicted target genes of the downregulated miRNAs.(XLSX)  Click here for additional data file
Genes (1404): AAK1 AANAT AARS2 ABCA3 ABCA4 ABCA7 ABCC1 ABCC6 ABCG1 ABCG2 ABHD14A ABHD17A ABHD2 ABHD4 ABHD5 ABI1 ABL1 ABTB2 ACAD8 ACADVL ACLY ACTG2 ACTR1B ACTR3 ADAM11 ADAM12 ADAM19 ADAM22 ADAM33 ADAMTS10 ADAMTS13 ADAMTS4 ADAMTS8 ADAMTS9 ADAMTSL2 ADCY3 ADCY6 ADGRD1 ADGRE2 ADGRG5 ADPGK ADPRHL1 ADRA1D ADRB3 AEBP1 AFDN AFF3 AFM AGAP3 AGMO AGPAT2 AHCY AHDC1 AHSG AIMP2 AKAP12 AKAP17A AKR7A2 ALDH7A1 ALG3 ALKBH1 ALMS1 ALOX5 ALPI AMN ANGPTL1 ANK1 ANK3 ANKRD13A ANKRD16 ANKRD28 ANKRD49 ANKS1A ANO1 ANO9 ANOS1 ANPEP ANTKMT ANXA11 AP2A1 AP2A2 AP5Z1 APAF1 APBA1 APBB1 APEH APH1B APOBEC2 APRT ARFGEF2 ARG1 ARHGAP23 ARHGAP26 ARHGAP29 ARHGAP31 ARHGAP44 ARHGEF11 ARHGEF17 ARHGEF28 ARID3A ARIH1 ARMH3 ARRDC4 ARSA ARSI ARVCF ASB10 ASCC3 ASIC1 ASIC4 ASPHD2 ASPNAT ASS1 ASXL1 ASXL3 ATAD3A ATAT1 ATF6B ATG2A ATG4D ATG9A ATN1 ATOH8 ATOSA ATOSB ATP13A1 ATP13A3 ATP1A1 ATP1A3 ATP2A1 ATP2A3 ATP2B3 ATP2C1 ATP4A ATP5MF-PTCD1 ATP6V0A4 ATP9A ATRN ATRNL1 ATXN1 ATXN10 ATXN7L1 B3GALT2 B3GAT3 BAG5 BAHCC1 BAMBI BBC3 BCAR1 BCAR3 BCDIN3D BCL3 BCOR BDNF BDP1 BEST4 BICD2 BICDL1 BICDL2 BIN1 BIN2 BIVM BMP7 BPNT2 BRD3 BRD4 BSCL2 BSN BST1 BZW1 C16orf96 C19orf12 C1QA C21orf91 C2CD3 C2CD4A C2orf68 CABIN1 CABLES1 CACHD1 CACNA1F CACNA1G CACNA1S CACNA2D2 CALM3 CAMK2N1 CAMSAP1 CAPN5 CAPS CARD19 CASKIN1 CATIP CATSPERG CAVIN3 CBFA2T3 CC2D2A CCAR2 CCDC120 CCDC158 CCDC180 CCDC183 CCDC40 CCDC60 CCHCR1 CCKAR CCN1 CCNF CCNL1 CCR7 CD5 CD83 CD8A CDADC1 CDAN1 CDC20 CDC42BPA CDC42BPG CDC6 CDCA4 CDCA5 CDH22 CDH4 CDHR2 CDHR5 CDK16 CDK5R1 CDK5RAP2 CDKL2 CEACAM1 CEBPG CECR2 CEL CELSR3 CENPF CEP162 CEP350 CEP43 CERCAM CERS2 CHADL CHD1 CHD5 CHD7 CHD8 CHFR CHID1 CHMP1A CHMP3 CHPF CHRD CHRNA6 CHRND CHSY3 CIAO2B CIB2 CKMT2 CLASP1 CLCF1 CLCN2 CLCN4 CLDN19 CLEC18C CLEC5A CLIP2 CLK4 CLPB CLUH CMC4 CNGB1 CNKSR3 CNOT1 COBL COL16A1 COL1A2 COL2A1 COL3A1 COL4A2 COL4A6 COL5A3 COPS3 COPS8 CORO1A CORO1C CORO2A COX10 COX11 CPD CPEB1 CPSF3 CPT1A CRACD CRACDL CRAMP1 CREBBP CROCC CRYBG3 CSF3 CSGALNACT1 CSMD2 CSNK1G2 CSPG4 CST9L CSTF2 CTBP2 CTBS CTCFL CTNNA1 CTNNA2 CTR9 CTU1 CUBN CUEDC1 CUL3 CUL9 CXCL16 CXorf38 CYB561A3 CYC1 CYP2F1 CYP2R1 DACT2 DACT3 DAO DARS2 DCAKD DCHS1 DCHS2 DCLRE1A DDB1 DDR1 DDX21 DDX56 DDX6 DEAF1 DECR2 DENND1A DET1 DGAT1 DGCR8 DHODH DHRS11 DHRS13 DHX30 DHX32 DHX34 DHX37 DICER1 DIP2C DIS3L2 DIXDC1 DLEC1 DLK2 DMBT1 DNAAF5 DNAH1 DNAH11 DNAJC1 DNAJC13 DNAJC30 DNAJC6 DND1 DNHD1 DNMT3B DNMT3L DOCK3 DOCK4 DOT1L DPEP1 DPF1 DRC4 DST DTX1 DTX4 DUSP26 DUSP28 DUSP5 DUSP7 DVL1 DYNC2I1 DYNLT1 DYNLT4 E2F8 EBF3 ECHDC3 ECSIT EDF1 EDN1 EEF2K EEIG1 EFCAB6 EGF EHD1 EIF4ENIF1 EIPR1 ELF1 ELFN1 EMC10 EN1 EN2 ENDOG ENPP4 ENTREP3 EOMES EP400 EPHA1 EPHA8 EPHB3 ERP29 ESAM EVPL EXOC1 EXOSC3 EXOSC6 EZR FADD FAM110B FAM120B FAM124A FAM131B FAM13A FAM149B1 FAM167B FAM171A1 FAM187B FAM222A FAM222B FAM53B FANCA FANCI FARP1 FARS2 FAT3 FAXC FBL FBN1 FBRSL1 FBXO21 FBXO31 FBXO41 FCGBP FCHO1 FCN1 FER FGF1 FGF18 FGFR3 FHDC1 FHL2 FHOD3 FJX1 FLI1 FLNC FLT3LG FLT4 FN1 FNBP1 FNBP4 FOCAD FOXB2 FOXK1 FOXK2 FOXN3 FOXRED1 FRAS1 FREM2 FRMD1 FRMD4B FRMD5 FSCN2 FSTL4 FTSJ1 FUZ FXYD1 GAB2 GABBR2 GABRR1 GAK GALNT12 GALNT9 GAMT GARRE1 GAS2L2 GAS6 GATA4 GATA6 GATB GATD1 GBA1 GBA2 GBP4 GCC1 GDF1 GDPD5 GEMIN5 GEMIN8 GFI1 GFM1 GGCX GGT5 GINS4 GJC2 GLI3 GLIS2 GLS2 GLT6D1 GLTPD2 GLYCTK GMPPA GNPTG GPATCH2L GPR156 GPR17 GPR179 GPR180 GPR61 GPR62 GPR85 GPRIN1 GRAMD4 GREB1 GRIK4 GRIN2D GRIN3B GRK5 GRK7 GRM4 GRWD1 GSE1 GSG1L GTF3C4 GTPBP10 GTPBP2 GTSE1 GXYLT2 GYG1 GYPC GYS1 H2BC12 H2BC15 H2BC18 H2BC21 H2BC26 H3C14 HAUS7 HCCS HCFC1 HDAC4 HDAC5 HELLS HERC1 HERC2 HEXD HHATL HIC1 HIC2 HIF3A HIGD1A HINT2 HIP1 HIPK1 HIRA HIVEP2 HK1 HK2 HLA-DQA2 HMG20A HMGXB3 HNRNPA0 HNRNPA3 HNRNPUL1 HOXA1 HOXA4 HOXA9 HOXB6 HOXC5 HOXD4 HOXD9 HPX HS2ST1 HS3ST3B1 HSD17B10 HSFX2 HSPA12A HSPA12B HSPA4 HSPB6 HSPBAP1 HSPG2 HTR1B HTR5A HTRA3 HTRA4 HTT HUWE1 IARS2 IBA57 IBTK ICMT ICOS ICOSLG IFI27L2 IFNA2 IFT140 IFT172 IFT38 IFT88 IGF1R IGF2R IGFALS IGFN1 IGSF3 IL11RA IL12RB2 IL13 IL22RA1 IL25 IL4I1 IL6R ILDR2 IMPDH1 INSC INSR INTS1 INTS12 INTS3 INVS IP6K1 IQGAP1 ISCU ISOC1 ITGA10 ITGA5 ITGB2 ITGB4 ITIH2 ITPKA ITPR1 ITPR3 JADE2 JARID2 JMJD6 JMJD8 JPH3 JUP KANK3 KASH5 KAT6A KATNIP KAZALD1 KCND2 KCNH4 KCNK6 KCNT1 KCTD1 KDM1B KDM2A KDM2B KHNYN KIAA2013 KIF13A KIF13B KIF16B KIF1A KIF3B KISS1R KLF9 KLHL18 KLHL26 KLHL30 KNDC1 KPNB1 KRI1 L3MBTL3 LACTB LAMC2 LAMC3 LDB1 LDLRAD3 LEMD2 LENG9 LETM1 LGI3 LGR4 LHX1 LIG1 LILRA5 LILRB3 LILRB5 LIMCH1 LIMD1 LIMK1 LMF1 LMNA LMTK2 LONRF3 LOXL1 LPCAT1 LRFN1 LRP11 LRP3 LRRC4B LRRK1 LRRN4CL LSM11 LTN1 LUC7L LYSMD1 MAB21L1 MAGED4B MAL2 MAML3 MAN1A1 MAN2C1 MAP1B MAP3K10 MAP3K12 MAP3K6 MAPK8IP1 MAPKAPK3 MAPKAPK5 MARCHF7 MARF1 MATK MBD2 MCM3 MCM3AP MCUR1 MECP2 MED9 MEOX2 MERTK MESD MESP1 MESP2 METAP1 METTL25B MFGE8 MGAM MGAT4B MICAL1 MIDEAS MKI67 MPDZ MRGPRD MRPL15 MRPL21 MRPL32 MRPL43 MRPS18B MRPS2 MST1 MSX1 MTCL2 MTCP1 MTHFR MTMR1 MTMR4 MTR MTSS2 MVP MX1 MXRA5 MYCN MYG1 MYH14 MYH3 MYH7 MYO19 MYO1E MYO1G MYO5B NAA20 NACC1 NAF1 NAGLU NAT10 NAV1 NAV2 NAV3 NBEAL2 NCAPG2 NCAPH NCAPH2 NCBP3 NCKAP1L NCKAP5L NCOR1 NCOR2 NDUFA9 NDUFB7 NEB NEDD9 NELFA NELFB NELFCD NELL2 NEMP2 NFASC NFATC2 NFKBIB NHSL1 NIBAN3 NIM1K NKAPL NLE1 NNAT NOC2L NOD1 NOL4L NOM1 NOP9 NOS2 NOTCH3 NOTCH4 NOX4 NPC1L1 NPEPL1 NPHP4 NPHS2 NQO1 NRDE2 NREP NRTN NSA2 NT5C3A NTF3 NTMT1 NTN3 NUBP1 NUCLEOLIN NUDT11 NUDT18 NUDT22 NUMA1 NUP133 OBSCN OBSL1 OGFOD1 OIT3 ONECUT1 OR10AD1 OR51G2 OR5K1 OR9I1 ORC3 OSBPL10 OSM OSTM1 OTOP2 OTUD4 P3H2 PACS1 PAFAH1B3 PAG1 PARG PARP12 PARP6 PAX6 PAXIP1 PCDH10 PCDH12 PCDH8 PCDHA7 PCDHA9 PCDHAC2 PCDHGC5 PCK1 PCK2 PCNX2 PCYOX1 PCYOX1L PDCD2L PDE10A PDE6C PDGFRB PDIA6 PDPR PDZD8 PELI3 PEPD PEX1 PEX10 PEX14 PEX16 PFKFB3 PFKL PHAX PHETA2 PHF2 PHF8 PHKA2 PHLDA3 PICK1 PIDD1 PIGT PIK3R1 PITPNM1 PITPNM3 PITRM1 PKD1 PLA2G2D PLA2G4D PLCB3 PLCH2 PLD4 PLEKHA3 PLEKHA6 PLEKHA7 PLEKHG5 PLEKHH1 PLEKHM1 PLIN3 PLSCR3 PLXNA2 PLXNB3 PLXND1 PMEL PML PNCK PNPLA6 PODXL2 POLA2 POLD1 POLD4 POLE3 POLR3A POMGNT2 POMT1 POMT2 PON3 PORCN POU2F3 PPCS PPFIBP1 PPFIBP2 PPIE PPM1F PPM1J PPP1R13B PPP1R16B PPP1R3F PPP2R1B PPP6R1 PPRC1 PRDM1 PRDM11 PREB PRKAR1B PRKCA PRKCSH PRKDC PRPF19 PRR19 PRR5 PRR5L PRUNE2 PSAP PSD2 PSEN2 PSKH1 PSMC2 PSME4 PTGDR2 PTGER3 PTGS1 PTPA PTPN11 PTPN9 PTPRE PTPRK PTPRU PURG PVRIG PYURF QRSL1 RAB11FIP4 RAB2B RAD23A RAD51AP1 RAD52 RADIL RALGAPA1 RALGDS RALY RAPGEF5 RAPGEF6 RASA3 RASGEF1A RASGRP4 RASIP1 RBM15B RBM17 RBM20 RBM22 RBPMS RBPMS2 RC3H1 RER1 REXO4 RFLNB RHBDL1 RHOBTB1 RHOT2 RILP RIN1 RMI2 RNASET2 RND2 RNF125 RNF20 RNF213 ROBO4 RORA RP2 RPIA RPL8 RPS19BP1 RPS6KA2 RPS6KA4 RPUSD4 RRBP1 RRP15 RTCA RUNDC1 RUNX3 RXRB S100A11 S1PR2 SALL1 SALL4 SAP130 SARDH SART1 SBNO2 SCAF4 SCAMP5 SCN4A SCN5A SCN8A SCO1 SCUBE1 SCYL1 SCYL3 SDF4 SDK1 SDK2 SEL1L3 SEMA4C SEMA4D SEPTIN3 SERINC2 SERINC5 SERPINA3 SERPINF1 SERTAD3 SESN2 SETD1B SETD2 SETX SEZ6L2 SFMBT2 SFRP1 SFSWAP SGPP1 SH2B2 SH2B3 SH3BP5 SH3TC1 SHANK1 SHARPIN SHROOM2 SIAH2 SIDT1 SIGLEC1 SIK2 SIPA1 SIPA1L3 SIRAL2 SIX6 SKIDA1 SKOR1 SLAMF7 SLC14A2 SLC15A2 SLC16A14 SLC16A4 SLC16A8 SLC18A1 SLC19A1 SLC19A3 SLC23A1 SLC25A13 SLC25A14 SLC25A25 SLC25A29 SLC25A5 SLC26A11 SLC29A4 SLC2A8 SLC30A2 SLC35A4 SLC35F1 SLC35F5 SLC35H1 SLC38A12 SLC47A2 SLC4A9 SLC52A3 SLC5A5 SLC61A1 SLC67A2 SLC6A12 SLC6A13 SLC6A4 SLC6A7 SLC7A1 SLC8B1 SLC9A3 SLC9D1 SLCO2B1 SLCO4C1 SLITRK2 SLX9 SMAD9 SMARCAD1 SMG9 SMOX SMPD1 SMPD4 SNPH SNX1 SON SORT1 SOWAHA SOX17 SOX2 SP1 SP2 SPATA2L SPATA31D1 SPNS1 SPNS3 SPOCK3 SPOUT1 SPPL2B SPRED3 SPSB2 SPZ1 SRD5A1 SREK1IP1 SRGAP2 SRGAP3 SRSF1 SSH3 ST6GALNAC4 STAMBP STARD8 STARD9 STING1 STK38 STK40 STRAP SUN1 SUSD2 SYMPK SYNE2 SYNGAP1 SYT12 SYT17 SYT3 SYTL1 SYVN1 TACC3 TAF15 TAF4 TAF5L TAGLN3 TAL1 TAPT1 TARBP1 TASOR2 TATDN3 TBC1D2B TBCC TBKBP1 TCN2 TCOF1 TDRD7 TEAD4 TEPSIN TERT TESPA1 TET3 TG TGFB3 TGFBRAP1 TGM2 TGM5 TGS1 THADA TIGD3 TIMELESS TLCD1 TLE3 TLL2 TM7SF3 TMEM101 TMEM131L TMEM145 TMEM150A TMEM158 TMEM160 TMEM168 TMEM176B TMEM187 TMEM201 TMEM204 TMEM259 TMEM61 TMEM63A TMEM70 TMEM71 TMEM82 TMPRSS3 TMPRSS9 TMTC2 TNFRSF19 TNFRSF1B TNNC2 TNRC6A TNS3 TOR4A TP53BP1 TP53RK TPCN2 TRABD TRAK1 TRAPPC14 TRAPPC6B TRERF1 TRHDE TRIB3 TRIM2 TRIM26 TRIM27 TRIM29 TRIM4 TRIM47 TRIM72 TRIP10 TROAP TRPC7 TRPM2 TRPV2 TRPV5 TRRAP TRUB1 TSEN34 TSHZ3 TSPOAP1 TSPYL4 TTC21A TTC22 TTLL1 TTLL12 TTR TTYH2 TUB TUBA3C TUBA3D TUBA8 TUBAL3 TUBB2A TUBB4A TUBGCP2 TUT4 TXNDC11 TXNDC15 TXNRD2 UBA7 UBAC2 UBASH3A UBE3C UBE4A UBN2 UBR1 UBTD2 UBXN1 UCHL1 ULK2 UMPS UNC119B UNC45B UNKL URGCP USP12 USP13 USP24 USP40 USP5 USP6NL USP9X USPL1 UTP25 UTRN VAMP3 VASH2 VAV2 VAX1 VDR VIM VIT VPS11 VPS18 VPS41 VSTM2B VSTM4 VWA1 WARS2 WASHC5 WDR20 WDR24 WDR26 WDR37 WDR47 WDR5 WDR6 WDR62 WDR77 WIPF1 WIZ WNT2 WNT3 WNT5B WRAP53 XKR5 XKR6 XKRX XPNPEP2 XPOT YARS1 YBX1 YIPF3 YIPF6 YOD1 YWHAH ZAN ZAP70 ZBED3 ZBTB10 ZBTB39 ZBTB4 ZBTB7B ZC2HC1A ZC2HC1C ZC3H13 ZC3H3 ZCCHC12 ZDHHC18 ZDHHC24 ZDHHC5 ZFAND5 ZFYVE26 ZKSCAN5 ZMIZ1 ZMIZ2 ZMYM4 ZMYND8 ZNF133 ZNF135 ZNF2 ZNF24 ZNF250 ZNF276 ZNF292 ZNF319 ZNF335 ZNF346 ZNF358 ZNF385D ZNF395 ZNF398 ZNF518B ZNF544 ZNF574 ZNF579 ZNF628 ZNF646 ZNF668 ZNF671 ZNF691 ZNF696 ZNF703 ZNF705A ZNF71 ZNF750 ZNF768 ZNF786 ZNF79 ZNF831 ZNF865 ZNHIT2 ZSWIM4 ZSWIM6

Column: pone.0141138.s011.xlsx-Table_S3-Unnamed_1
Caption: of cell proliferation and skeletal muscle cell differentiation[32]. Based on functional analysis, 27 DEGs (**S3 Table**)  The list of the 27 differentially expressed genes (DEGs) related to lipid deposition traits.(XLSX)  Click here for additional data file
Genes (27): ADORA1 CAV2 COL1A1 CRYAB ELOVL6 ESR1 FABP3 FASN FOS FRZB HDAC9 LDLR MGP NPC2 NR1D1 NR4A1 NR4A2 PDGFB PFKFB1 PLIN2 PRKAG2 SCD SERPINE1 SLC16A3 SLC16A5 SORBS1 TGFB2
